Paper: PMC12818370
Source: Rummagene, which extracts columns of genes from supplementary tables. Genes are given as human symbols even where the study used another organism, and not in the table's order.

Column: 41375_2025_2850_MOESM2_ESM.xlsx-CIS_Enriched-id
Genes (887): SUFU OTUD3 DPPA2 MRPL48 GYS2 SGSM1 SLC3A2 NHERF4 GNG10 AFAP1 TMEM143 FTL ANXA8 BANK1 WDR89 LZTS1 IQCJ LIG3 SERPINA11 RUFY3 TMOD3 BOD1 IL6 FOXC1 PFDN2 RPL3L PLCXD3 GRXCR1 SERPINA1 HOXD9 ARL8B KRT5 APCDD1L ATP6V1A CD82 DIS3 LINGO3 CNOT10 DDT USP25 CDH2 ZNF777 SETX PCDHGA5 NOP53 THUMPD2 DOCK5 NIPSNAP2 UNC5D RIC8B ZNF700 PARD6G SMC1A CMA1 GPX3 RBBP7 YTHDF2 CXCL9 ATP6V0A1 CNTN5 THAP2 LRTOMT RCE1 TERT MVK EYA2 SLC25A24 ASCL4 PCDHGA12 ARHGAP39 ISCU IL36A LUC7L SORL1 CDC45 ST7L ASAH1 ERCC5 TIGD2 TUBB2A LUC7L3 ABI3BP PCLO RNF32 CA8 PLCE1 RMDN3 TOX2 RPL24 TAAR2 RANBP6 FKBP9 IQGAP1 NFKB1 PIP5K1A RBM27 RAB3IP PARP4 RUFY2 CELA3B SMPDL3A SACK1A CHRNA6 KCNH3 LSM11 HMSD INSR TTBK2 HTRA2 TRIM55 EFS SCIMP BBS12 NOL11 FPR3 RCBTB1 GAREM2 CD58 PHTF1 VOPP1 COL14A1 SCAND1 PPP4R1 MTHFS MATN2 PP2D1 TLR3 KRTAP13-2 MED22 HIGD1B MAN2B1 EMX1 PPFIBP1 LINS1 TPD52 RTN3 ZNF713 ZNF185 NEBL CALM3 MAPK8IP3 ADAMTSL5 SIRPB1 C8orf76 ENPP3 CCDC34 ZNF793 SERPINF2 COBL MLPH CLTCL1 ZNF658 POTEE MYH7 NEUROD1 LCE3B FRG2C PAPSS1 CRACD DLGAP5 FILIP1 MME SLC24A4 MRC2 NOSIP NTS NMRK1 ZBED8 CYP4F3 HOXD3 FARS2 XPOT PON2 TNFAIP3 PRR29 SDF2 TTC27 STK11 KIF27 SFXN3 DIPK2B ELP1 SF3B3 PFN2 ZDHHC3 EIF3F ITPA SGK1 TRPV4 SERTM1 UBA52 NPSR1 RPS6KC1 CHEK2 MRPS28 CREBRF FCN3 ERO1A C10orf53 TRIM25 GMPR HRH3 PSMA5 GFRA3 NDE1 TBCB GALNT3 FZD8 SETD9 ANP32A HESX1 FAM111B CNOT3 UROS MKLN1 ARHGAP19 FLT3 NUDT6 CARNS1 PPP1R3C USP22 RSPH4A PDX1 SRY ZDHHC8 ZBTB39 EGFL7 RNF144B DRC8 SOFU1 DDX23 HACL1 PRR30 CNOT1 YIPF1 PROK1 PCSK1 MCF2 SLC39A3 ZNF669 AGK DBNL SPATS2 DCTN5 BAG3 TSSK1B BRMS1 TMCC2 PUM2 SPATA7 ANKRD42 LGALS13 EPS15L1 VPS54 KCTD1 CHRNA10 B4GALT1 BHLHA15 LPCAT4 ZNF701 GGNBP2 EPB41L4B PPP1R14B UBQLN3 MRPL37 KAT7 USH2A SDK2 PPP4C TREM1 CD38 IRF4 CELF2 SMIM13 SSX5 CST2 EHMT2 SLC15A4 SNF8 DRD5 MEMO1 TPH2 UCN ALPK2 MTF1 APEX1 CMYA5 B4GALT4 CARD6 ADGRG5 ECRG4 PAPPA2 PDE9A HMGN2 ACOT11 SDCCAG8 SLC6A4 MTERF1 ZNF385A TPP1 PPP1R3A LGR6 ADK ASAH2 SMARCA5 TMX4 NEK11 IL20 VKORC1L1 MSI2 NFRKB SMCO3 SCRG1 GNG4 CHCHD10 GEMIN6 GBP3 ATP10A HSPA6 TEX15 SLC25A11 FBXO34 OGFOD1 NUCB1 TEKT3 CFAP44 COL7A1 NTMT2 PMEL URM1 OCIAD2 ZNF729 GALT PIK3C2G USE1 SERF2 KIF3B ZNF679 RPL31 VPS39 C8orf82 DNAJC17 MYLK4 KRTAP5-10 ASNSD1 CAMKMT HDHD2 ROM1 TNXB IQCH CDH17 PLPPR2 IQUB MAD2L1BP STXBP2 CYP19A1 PPM1H UTY TM2D2 ITPR1 IL6R MB21D2 TSPYL5 COX6C SEMA4B FUT6 ANKRD34A TCF7 KMT2C BAX TMEM72 KCNK15 CTC1 PIK3C2B CCDC25 KCNK12 RAB28 CTNNB1 MGAT3 NIP7 GPR82 SERPINB4 TNFSF13 CDK17 LRRN3 TBX3 SLC41A2 HLCS GALNT10 AP4B1 ARLN PLAC9 IRF6 SIL1 RORC PRDX5 SKIL OPN5 TMEM168 LRRC59 HLA-DMA DDX43 SOD3 GDE1 TMEM150A MYSM1 RAPH1 VN1R2 ECM1 AAR2 DPYSL5 FRMD4A BEND2 ZNF507 ZSCAN22 UPK3A RTP1 IQCF2 NAF1 TMEM178B HNRNPU TCEAL2 SLC43A1 SLC35E2B KIF4B CYBA TMEM107 HNRNPDL MTUS2 DNAJC14 CCL14 CD79A RHOA LMF2 C12orf60 ZNF222 UNC13A CEACAM7 SNAP25 PGF ZNF562 LRCH4 UPK3BL1 RNF2 NEFM TRIM28 PUS7L RPP38 STIM1 TSPAN2 INS-IGF2 TBX4 PFKFB1 NMT2 SLC15A1 ZNF570 DBH SPMIP5 CNGA3 SP6 CRAMP1 HGD INPP1 PLEKHG7 IGBP1 IL2RB S1PR2 NUCKS1 GSTA5 BPIFB6 SLC34A3 WFDC13 SLAMF8 EDDM3A TUFM ACTL7A CACNA2D1 C21orf140 SLC32A1 TMEM134 CHD3 ZNF394 XRCC6 GPATCH3 RAD21L1 PDE4B EFHC1 XAB2 SLC22A11 CPSF3 GFER MTO1 FAM50A TRAF3IP2 SLC51B LYRM9 SLCO3A1 TTYH2 SPIRE2 SPCS1 CC2D2B TRAM1L1 NICOL1 ECHDC1 TMED2 POU6F2 ACTR1A RBM12B CCL7 ARHGAP35 MPP2 MGP KCNS2 SLC6A13 FSTL1 AGR2 SERPINB1 MXRA7 NDUFAF6 FER1L6 HCAR2 ZNF783 TRIM4 SYTL2 PELO ABCC5 NUS1 EID1 MAGEA1 PLEKHA6 BCL2L2 SSBP4 NEU3 CCR1 DAB1 GSAP KDM2A SEMA6C SAMHD1 TMBIM6 KLHL41 ME3 VAMP2 ECSIT U2AF1L4 CFAP157 RMND1 RNASE13 THSD4 PIGX MKKS RPS6KA5 GSTA4 EEF1AKMT1 S100A12 EML5 RAPGEF2 TMPRSS5 KBTBD6 PMAIP1 MYADM CDHR2 AIMP1 NFYB SOSTDC1 SERPINA10 MPI ALAS1 ZFAND6 UQCRB STAMBP POLG2 GNAO1 CPNE6 POPDC2 EIF1 LIMK1 GABRD ASCL5 TOPORS LRRC52 ZDHHC16 SMAD4 CKS2 LAS1L PRR14L EAF2 TEX46 CAPN2 KCTD3 STAB1 BRD1 C9orf153 DIABLO USP37 TCN1 STX3 PDILT CALHM1 TMEM126A TCF21 DLX5 AATF UNK GNE TYR SFSWAP ROMO1 CD44 PSG4 ESRRG CCNY PARP11 FAM76A AADAT LANCL3 CFL2 GOLIM4 COL6A2 VGLL3 TBX15 MIB1 PFKFB2 GTF2A1L CPT1A SOX12 TMEM216 JAKMIP3 SPAG7 NR2E1 DENND4C PRKCA ERGIC1 AMHR2 NCSTN MED27 CCER1 HCN2 ZNF638 SERINC1 MRPL15 HMGB4 RPL23 RMP64 RPS6KB1 CR2 RAB3IL1 PPP2R3C ST6GALNAC4 TAFA4 PTPN2 LMBRD1 BRF2 RAC3 ANKRD17 FOXJ3 DDX4 NT5DC3 POLR2I TRIM45 MECP2 DNAL1 ATR CYP3A7 SIRPD GATC TCOF1 NPB GRPR MREG UTRN SCTR NAT10 FKBP1A COL4A2 PDIA6 DLG4 STIM2 COX7A1 TOMM34 LILRB2 VDAC2 TFG SEZ6 PLPPR3 EXOC5 WDR17 ISG20 ADCYAP1R1 H2AP NSA2 NEXMIF PNLIPRP3 MAK16 FANCG SRRD TBCCD1 FERMT1 GCOM1 OTC PTN CASP6 ZNG1A TRMT61B SLC44A5 SHISA4 CHD9 SNRPD3 PENK CA13 EXOC3L1 TGM3 SH3GL1 TCEAL7 IFNGR1 SPRED1 SP1 KRT82 MGLL SLC35B2 ANKRD45 SPPL3 DNAJB12 CD4 LITAF CDIP1 PPFIBP2 SLC17A2 CXCR1 SEMA3D COL4A4 ASL HS6ST1 MX1 SMIM15 GAST TUBB4A HK3 AGO1 GASK1A TSPAN15 C1orf21 HAUS7 CSKMT SLC2A5 GON7 FBP2 LRPPRC ITK MICU3 MTF2 PATE2 TSG101 KLF11 SACS MRPS22 FOSB CELA1 PABPC4 GSTT1 NPTN ALDH9A1 KLB ACER3 CYP1B1 ZNF182 PIWIL2 RPS15 XRCC5 MMS19 DENND6A KRTAP10-10 GCSH NUFIP2 VSX1 SLC22A12 HTR3C MMEL1 PANK2 SPATA19 COL12A1 SCRN1 CORO7 MAGI3 CCDC8 TKTL1 TMEM186 RNF8 NOD2 DEFB115 MFGE8 C1S IARS1 R3HCC1 BST1 KDM4B SPATC1L PSME3 WDPCP EID3 GBP5 CTDNEP1 B4GALNT2 PLA2G10 UBA6 MCF2L2 COL11A2 CADPS2 TUBA3D NRSN2 ZNF606 GSTM2 PLA1A OSBPL6 MYL12B ANO3 GNAS RAB33A S100A11 PDSS1 GPX8 MMP8 CFAP90 STAC EDN1 PSG1 CXCL1 MAN1A1 SERBP1 NIT2 NEDD8 PPP1R2 AFAP1L1 ANXA1 PFN4 CDC42EP1 SPINK4 SULT2B1 ZFP37 NPC2 BMP10 PTGIS DRGX SPMIP2 SMR3A KATNAL2 HLA-A RFXAP SRL TCIM C4BPA RPGR GNB1L GRIN2C NUDT1 SLC28A2 MOB3C CRTC3 ANAPC16 IGLL1 IL37 IGSF23 CIC DPY19L1 FCN1 PGLYRP4 CABP5 DLGAP3 GPR143 UCK2 ACP2 CDC42BPA FOXG1 TAC4 BTF3 RNF149 DRG1 FBXW7 RPL13A TOGARAM1 EPDR1 CENPS C8B MAP3K6 MYH3 ARMC9 ALPL
